Paper: PMC8666175
Source: Rummagene, which extracts columns of genes from supplementary tables. Genes are given as human symbols even where the study used another organism, and not in the table's order.

Column: 13105_2021_856_MOESM2_ESM.docx-0-Protein; 13105_2021_856_MOESM3_ESM.docx-0-Protein
Caption: proteins were assayed individually to prevent long duty cycles. The analysis was performed using **2**  Supplementary Table 2 (DOCX 15.3 KB)
Genes (12): MAT2B AHCY CBS SHMT2 GNMT CTH BHMT SHMT1 MAT1A MTAP MAT2A DHFR

Column: 13105_2021_856_MOESM1_ESM.xlsx-Hoja1-Unnamed_1
Caption: To study **1**  Supplementary Table 1 (XLSX 5.42 MB)
Genes (10): AHCY SHMT1 MTAP CBS BHMT MAT2B CTH DHFR SHMT2 GNMT
